Paper: PMC5955155
Gene lists read by software from the paper's tables and supplementary files (Rummagene). Names were converted to human gene symbols, whatever the organism studied; row order is not kept.

Column: oncotarget-09-22058-s002.xlsx-Supplementary_Table-Each_fold_change_values_of_top_30_up-regulated_genes_in_microarray_analysis
Genes (55): ADGRB3 ALPK2 APCDD1 AURKA AURKB AXIN2 BIRC5 BUB1B CAP2 CDH11 CENPL CHEK1 CNKSR1 COL1A1 CYP2C19 CYP2C8 CYP3A4 EPCAM ESR1 ETV4 FAP FCGR2B FGF23 FGFR2 FOXQ1 GPC3 GRM8 H3C2 IGF1 IGF2 KCNJ5 KNL1 LEF1 LIFR MAGEA1 MTUS2 MXRA5 MYCN NAV3 NQO1 ODAM PDGFRA POLQ POU2AF1 PRSS8 PTGS2 PTPRD PTPRS RAD54L RECQL4 SLCO1B3 SOX2 SSX1 TLX1 VTCN1
